Paper: PMC13631472
Source: Rummagene, which extracts columns of genes from supplementary tables. Genes are given as human symbols even where the study used another organism, and not in the table's order.

Column: Data_Sheet_1.pdf-0-Group
Genes (6): GPANK1, PRB3, BAG6, C6orf47, CLIC1, MSH5
